Gene lists read by software from the paper's tables and supplementary files (Rummagene). Names were converted to human gene symbols, whatever the organism studied; row order is not kept.

Genes (27): MMP14, FOXL2, PTBP2, RNF168, ERG, SUPT16H, BCL2L1, CASP9, POU2F2, CNN2, IGF1R, KPNA6, FOXC1, ZNF704, SP1, ZBTB37, MCL1, TPM3, GLI3, CPNE3, FOSL2, RAB5C, TAGLN2, MYPN, CDC42, CCNI, MC2R
Column: ACN3-12-538-s006.xlsx-hsa-miR-133b_miRWalk_miRNA_Targ-Unnamed_2

Genes (157): GGA3, ATG12, SDR42E1, EPHA4, RAD18, NUP155, FBXL20, SACK1G, RAB19, IKZF3, DHX57, CALU, MTUS1, IFNLR1, MEF2D, HERPUD1, PM20D2, ZC3HAV1L, TMED4, ERC1, TBC1D19, NHLRC2, SLC19A3, CELF1, RRM1, SREK1, KIAA0930, SOCS7, VCL, ZNF280B, NAA30, GABPB1, POLR2D, CRX, CPA4, ADH5, ADCY9, AHR, APP, BACH1, SUOX, IPO9, VCF1, STAT2, NEMP1, PGM2L1, CALCOCO2, YWHAZ, ACOT9, MSI2, FBXW2, PPP2R2A, POLL, RNF144B, PDP2, TXLNA, DVL3, COL8A1, PCGF3, UBXN2B, CTPS1, ARIH1, TSC22D2, IGF2BP1, ZEB2, CD59, TGFBR1, SLC16A9, PDLIM5, KREMEN1, SENP5, OPA3, LARP4B, RABL2B, CDK6, OTULINL, CARNMT1, CHTOP, PAFAH2, PPP1R15B, DYRK3, TXLNG, SPRYD4, C19orf47, MXD1, SOD2, SLC11A2, UTP6, ARID3B, AQP6, ZBTB37, AK4, PBX2, SURF4, IL6R, PHACTR4, TMEM135, CDKAL1, RBM12B, ZCCHC3, DAD1, C1orf210, SYNJ2BP, CASTOR2, DISC1, CEP120, RPUSD2, ZNF644, ZNF738, MPL, ACTA1, RDX, PRORP, BRI3BP, ERO1A, YOD1, PRR13, PDE12, ANKRD46, ZNF587, KIAA1328, SMOX, AGO1, SMCR8, RABL2A, RRM2, GPAT4, USP24, NCOA1, STK4, DSC3, MDM4, THBS1, STRN, ARID3A, BZW1, KATNAL1, EIF4G2, MTX3, ZNF264, CBX5, ZNF578, RHD, COLEC12, ICOSLG, SLC30A6, RNF44, ZNF609, FXN, ECHDC1, NAP1L1, CRY2, EDEM3, FMO4, RIMOC1, PEG10, CCNT2
Column: ACN3-12-538-s009.xlsx-hsa-let-7d_miRWalk_miRNA_Target-Unnamed_2

Genes (65): EXOC5, RALGPS2, RBPMS, MINDY2, ATP2B4, ZNF207, DDAH1, SREK1, KIF6, PPP1R3B, GGCX, TCEANC2, OXTR, ERP44, ZNF292, DNM1L, CKAP5, SATB1, ZNF546, SOCS4, FAM241A, THBS1, TMED7-TICAM2, HOXA9, LMBR1, MAT2A, SNX13, LARP4B, RSF1, TRIM44, CYCS, ARRDC2, FMR1, EIF4EBP2, ATF2, SOX5, SLC35D4, MGAT4A, SREK1IP1, DDHD2, SRSF11, GID4, NFIA, MDM4, DNAJC10, GPAM, LPGAT1, ZBTB46, PLAT, BNIP2, NUFIP2, AGO2, PHF20L1, ANKRD46, KANSL3, B3GNT5, ZNF217, NT5C2, CLIP4, PTEN, GAS1, LONRF2, HYCC2, CEMIP2, PBX1
Column: ACN3-12-538-s003.xlsx-hsa-miR-21_miRWalk_miRNA_Target-Unnamed_2

Genes (18): SOCS7, PURB, SRGAP2, CTDSP2, IFNK, PSAP, MFAP3, SOX4, HMGB1, ENAH, LARP4B, UHRF1, SPATA2, LPP, ACSL1, PTK6, HNRNPM, GOLGA7
Column: ACN3-12-538-s008.xlsx-hsa-miR-191_miRWalk_miRNA_Targe-Unnamed_2

Paper: PMC11920735
